Paper: PMC7933297
Source: Rummagene, which extracts columns of genes from supplementary tables. Genes are given as human symbols even where the study used another organism, and not in the table's order.

Column: 41598_2021_84514_MOESM3_ESM.xlsx-Oncogenic_pathway_genes-Reference_Sanchez-Vega_Francisco_et_al_Oncogenic_signaling_pathways_in_the_cancer_genome_atlas_Cell_173_2_2018_321-337
Caption: Supplementary Information 2
Genes (15): CCND1, CCND2, CCND3, CCNE1, CDK2, CDK4, CDK6, CDKN1A, CDKN1B, CDKN2A, CDKN2B, CDKN2C, E2F1, E2F3, RB1

Column: 41598_2021_84514_MOESM3_ESM.xlsx-Oncogenic_pathway_genes-Unnamed_1
Caption: Supplementary Information 2
Genes (38): AJUBA, CRB1, CRB2, CRB3, CSNK1D, CSNK1E, DCHS1, DCHS2, FAT1, FAT2, FAT3, FAT4, HIPK2, HMCN1, LATS1, LATS2, LIMD1, LLGL1, LLGL2, MOB1A, MOB1B, NF2, PTPN14, SAV1, SCRIB, STK3, STK4, TAOK1, TAOK2, TAOK3, TEAD1, TEAD2, TEAD3, TEAD4, WTIP, WWC1, WWTR1, YAP1

Column: 41598_2021_84514_MOESM3_ESM.xlsx-Oncogenic_pathway_genes-Unnamed_2
Caption: Supplementary Information 2
Genes (13): MAX, MGA, MLX, MLXIP, MLXIPL, MNT, MXD1, MXD3, MXD4, MXI1, MYC, MYCL, MYCN

Column: 41598_2021_84514_MOESM3_ESM.xlsx-Oncogenic_pathway_genes-Unnamed_3
Caption: Supplementary Information 2
Genes (70): ADAM10, ADAM17, APH1A, APH1B, ARRDC1, CIRSR, CNTN1, CNTN6, CREBBP, CTBP1, CTBP2, CUL1, DLK1, DLL1, DLL3, DLL4, DNER, DTX1, DTX2, DTX3, DTX3L, DTX4, EGFL7, EP300, FBXW7, FHL1, HDAC1, HDAC2, HES1, HES2, HES3, HES4, HES5, HEY1, HEY2, HEYL, ITCH, JAG1, JAG2, KAT2B, KDM5A, LFNG, MAML1, MAML2, MAML3, MFAP2, MFAP5, MFNG, NCOR1, NCOR2, NCSTN, NOTCH1, NOTCH2, NOTCH3, NOTCH4, NRARP, NUMB, NUMBL, PSEN1, PSEN2, PSENEN, RBPJ, RBPJL, RBX1, RFNG, SAP30, SKP1, SNW1, SPEN, THBS2

Column: 41598_2021_84514_MOESM3_ESM.xlsx-Oncogenic_pathway_genes-Unnamed_5
Caption: Supplementary Information 2
Genes (29): AKT1, AKT1S1, AKT2, AKT3, DEPDC5, DEPTOR, EIF4EBP1, INPP4B, MAPKAP1, MLST8, MTOR, NPRL2, NPRL3, PDK1, PIK3CA, PIK3CB, PIK3R1, PIK3R2, PIK3R3, PPP2R1A, PTEN, RHEB, RICTOR, RPS6, RPS6KB1, RPTOR, STK11, TSC1, TSC2

Column: 41598_2021_84514_MOESM3_ESM.xlsx-Oncogenic_pathway_genes-Unnamed_6
Caption: Supplementary Information 2
Genes (7): ACVR1B, ACVR2A, SMAD2, SMAD3, SMAD4, TGFBR1, TGFBR2

Column: 41598_2021_84514_MOESM3_ESM.xlsx-Oncogenic_pathway_genes-Unnamed_7
Caption: Supplementary Information 2
Genes (85): ABL1, ALK, ARAF, ARHGAP35, BRAF, CBL, CBLB, CBLC, DAB2IP, EGFR, ERBB2, ERBB3, ERBB4, ERF, ERRFI1, FGFR1, FGFR2, FGFR3, FGFR4, FLT3, FNTA, FNTB, GRB2, HRAS, ICMT, IGF1R, INSR, INSRR, IRS1, IRS2, JAK2, KIT, KRAS, KSR1, KSR2, MAP2K1, MAP2K2, MAPK1, MAPK3, MET, MRAS, NF1, NRAS, NTRK1, NTRK2, NTRK3, PDGFRA, PDGFRB, PEA15, PEBP1, PIN1, PLXNB1, PPP1CA, PTPN11, RAC1, RAF1, RAPGEF1, RAPGEF2, RASA1, RASA2, RASA3, RASAL1, RASAL2, RASAL3, RASGRF1, RASGRF2, RASGRP1, RASGRP2, RASGRP3, RASGRP4, RCE1, RET, RIT1, ROS1, SCRIB, SHC1, SHC2, SHC3, SHC4, SHOC2, SOS1, SOS2, SPRED1, SPRED2, SPRED3

Column: 41598_2021_84514_MOESM3_ESM.xlsx-Oncogenic_pathway_genes-Unnamed_8
Caption: Supplementary Information 2
Genes (6): ATM, CHEK2, MDM2, MDM4, RPS6KA3, TP53

Column: 41598_2021_84514_MOESM3_ESM.xlsx-Oncogenic_pathway_genes-Unnamed_9
Caption: Supplementary Information 2
Genes (68): AMER1, APC, AXIN1, AXIN2, CHD4, CHD8, CTNNB1, DKK1, DKK2, DKK3, DKK4, DVL1, DVL2, DVL3, FRAT1, FRAT2, FZD1, FZD10, FZD2, FZD3, FZD4, FZD5, FZD6, FZD7, FZD8, FZD9, GSK3B, LEF1, LGR4, LGR5, LRP5, LRP6, LZTR1, NDP, PORCN, RNF43, RSPO1, SFRP1, SFRP2, SFRP4, SFRP5, SOST, TCF7, TCF7L1, TCF7L2, TLE1, TLE2, TLE3, TLE4, WIF1, WNT1, WNT10A, WNT10B, WNT11, WNT16, WNT2, WNT3A, WNT4, WNT5A, WNT5B, WNT6, WNT7A, WNT7B, WNT8A, WNT8B, WNT9A, WNT9B, ZNRF3
